Paper: PMC3695036
Source: Rummagene, which extracts columns of genes from supplementary tables. Genes are given as human symbols even where the study used another organism, and not in the table's order.

Column: v1.xml-Table_1-Transcriptomicgroup
Genes (5): PRB3, CLIC1, GPANK1, BAG6, C6orf47
